Paper: PMC9161641
Source: Rummagene, which extracts columns of genes from supplementary tables. Genes are given as human symbols even where the study used another organism, and not in the table's order.

Column: fnhum-16-879513.nxml--Brain_areas
Caption: and reduced ReHo values in the right middle frontal gyrus (Figures 2, 3 and **Table 2**)  Brain regions with significant differences in ReHo between the HC and SM groupsRMFGLCRFGLITGLRGRTRCLILT
Genes (6): LRG1, RGN, TGM1, NCOA4, POMT1, LTA
